Source: Rummagene, which extracts columns of genes from supplementary tables. Genes are given as human symbols even where the study used another organism, and not in the table's order.

Genes (12): IL10, IL5, IL13, IL9, CCL2, CALCA, IL17A, IL3, IL6, IL4, CCL5, IL2
Column: nutrients-14-03872.nxml--Cytokine_Chemokine
Caption: performed bioplex assay to quantitate the expression levels of inflammatory mediators. Table 1 and **Table 2**  Mouse striatum cytokine/chemokine concentrations 1IL-1αIL-1βIL-2IL-3IL-4IL-5IL-6IL-9IL-10IL-12(p40)IL-12(p70)IL-13IL-17EotaxinG-CSFGM-CSFKCMCP-1MIP-1αMIP-1βRANTESTNF-αIFN-γ

Paper: PMC9505693
